Paper: PMC8134525
Gene lists read by software from the paper's tables and supplementary files (Rummagene). Names were converted to human gene symbols, whatever the organism studied; row order is not kept.

Column: vdab043_suppl_supplementary_tables.xlsx-2_GISTIC_Amplifications-Unnamed_1
Caption: recurrence (time to recurrence: 2 years) after the complete resection surgery (Figure 1B and **Supplementary Table S1**)  Click here for additional data file
Genes (10): HOXB5, HOXB2, HOXB1, HOXB7, HOXB9, SKAP1, HOXB6, HOXB4, HOXB3, HOXB8

Column: vdab043_suppl_supplementary_tables.xlsx-3_GISTIC_Deletions-Unnamed_2
Caption: recurrence (time to recurrence: 2 years) after the complete resection surgery (Figure 1B and **Supplementary Table S1**)  Click here for additional data file
Genes (26): MTG1, BNIP3, DPYSL4, VENTX, PRAP1, UTF1, INPP5A, ZNF511, JAKMIP3, FUOM, ECHS1, GLRX3, CALY, PWWP2B, ADGRA1, SPRN, CFAP46, ADAM8, PAOX, STK32C, TCERG1L, TUBGCP2, LRRC27, KNDC1, PPP2R2D, NKX6-2

Column: vdab043_suppl_supplementary_tables.xlsx-3_GISTIC_Deletions-Unnamed_3
Caption: recurrence (time to recurrence: 2 years) after the complete resection surgery (Figure 1B and **Supplementary Table S1**)  Click here for additional data file
Genes (89): SAMD11, RNF223, NOC2L, CCNL2, PUSL1, SDF4, SLC35E2B, WRAP73, FAAP20, NADK, ARHGEF16, TPRG1L, MEGF6, TP73, C1QTNF12, ESPN, PLEKHN1, PLCH2, OR4F3, ICMT, HES5, INTS11, OR4F5, NPHP4, GPR153, KCNAB2, PANK4, KLHL17, CCDC27, UBE2J2, TAS1R3, ACAP3, RNF207, TTC34, MMP23B, CDK11B, PRKCZ, CHD5, TMEM52, CDK11A, SCNN1D, AURKAIP1, C1orf174, HES4, CEP104, FNDC10, PEX10, MXRA8, MIB2, TNFRSF18, ACOT7, DFFB, CPTP, ATAD3A, PERM1, MRPL20, OR4F29, HES2, LRRC47, RPL22, SKI, ATAD3B, HES3, DVL1, ISG15, CALML6, ACTRT2, C1orf159, OR4F16, MORN1, RER1, TTLL10, PRXL2B, TMEM240, CFAP74, SSU72, ANKRD65, MMEL1, AJAP1, PRDM16, AGRN, GABRD, B3GALT6, TNFRSF14, VWA1, ATAD3C, TNFRSF4, GNB1, TMEM278

Column: vdab043_suppl_supplementary_tables.xlsx-3_GISTIC_Deletions-Unnamed_6
Caption: recurrence (time to recurrence: 2 years) after the complete resection surgery (Figure 1B and **Supplementary Table S1**)  Click here for additional data file
Genes (83): IRF7, SYT8, TSPAN4, DUSP8, LSP1, CEND1, MRGPRE, HRAS, PSMD13, IFITM3, CHID1, SLC25A22, SIGIRR, TNNT3, KRTAP5-5, BET1L, KRTAP5-1, CDHR5, KRTAP5-6, MUC5B, IFITM2, ZNF195, IGF2, PIDD1, RIC8A, PKP3, KCNQ1, INS-IGF2, SCGB1C1, MUC2, SIRT3, KRTAP5-2, SCT, PHLDA2, ASCL2, AP2A2, CARS1, LMNTD2, SLC67A1, DEAF1, C11orf21, CIMAP1A, INS, POLR2L, TOLLIP, PGGHG, TH, TSSC4, IFITM1, TSPAN32, IFITM5, KRTAP5-3, NAP1L4, CD81, TNNI2, MRGPRG, CD151, CRACR2B, MUC6, LRRC56, ANO9, PNPLA2, B4GALNT4, RASSF7, DRD4, TRPM5, PHRF1, RPLP2, OSBPL5, KRTAP5-4, TMEM80, RNH1, EPS8L2, TALDO1, MRPL23, BRSK2, GATD1, IFITM10, CDKN1C, PTDSS2, CTSD, MOB2, NLRP6

Column: vdab043_suppl_supplementary_tables.xlsx-8_Hypo_Distal_Pairs-Unnamed_1
Caption: recurrence (time to recurrence: 2 years) after the complete resection surgery (Figure 1B and **Supplementary Table S1**)  Click here for additional data file
Genes (175): CRIP1, MAF, DLGAP4, DRICH1, CD36, ZNF705D, TAS2R16, ARHGEF3, PLK4, PELO, SEMA3C, HSPB1, GPX8, SLC14A1, CCDC127, B3GNT9, LSM11, LMF1, SLC5A3, CPSF4L, MYLIP, LYZL4, FOXRED1, DNAJA3, TECTB, NT5E, LOXL1, IL33, NMB, DDIT4L, DNAJC28, AKR1C1, GNPTAB, RAB3B, CPEB1, MND1, HOXD10, KCNQ4, DLD, CACNA1C, EYA1, SIRAL1, GMPR, RAD51AP2, USP17L7, GSDME, NUDT7, TRIM36, NEIL3, CD44, CACNA2D3, SAMD14, AKR1C2, PLGRKT, AKR1E2, SETBP1, RARRES2, ARLN, CDK15, PPIF, TCF20, KATNAL2, POLE3, HOXD9, GLIS2, HDHD3, PLEKHG4B, ACTR3B, SNX24, TERB1, NDUFA5, ARL15, CIAO3, NFYC, ASXL3, HSPB3, XKR9, PRKAR1B, MICAL2, FASTKD3, MARCHF3, SYNGR2, HOXD11, GLMN, PMCH, GNAT3, DNAJB9, CMBL, ALLC, MYBPC1, MARCHF11, PDE8B, FGF12, SFRP2, GADD45G, KIAA1549, MGRN1, SLC39A8, COQ9, ARSK, CRYAB, TBX15, GPER1, NCAPG2, TRPA1, ESM1, TEX12, CDON, PDK2, RNF213, ZBED8, CLINT1, KIFC3, AUH, SLC26A3, DELE1, GSE1, GNAZ, PRSS35, SCGN, UBALD1, CDKL4, DDX31, LRFN2, VTCN1, ENPP6, VPREB1, DLAT, UTS2B, GAPT, GUCA1B, H2AC1, PRKAG2, RRBP1, PLK2, FIBIN, PCDH12, METRNL, CIAPIN1, LRTM1, CES3, RHOU, RIPOR3, CDYL2, CDK6, ACTR3C, NDUFA6, SNCAIP, JAK2, TTF1, CFAP97D1, GOT2, IDH2, ROR1, PRPF4, GNPDA1, TINAGL1, CES4A, VASN, IL18, ALDH7A1, PPIC, CHPT1, CBLB, ISL1, ROR2, COX4I1, RSPH14, CDC42EP4, CARMIL1, ITGA2, CX3CL1, YAE1, SEC24D, ZNF423

Column: vdab043_suppl_supplementary_tables.xlsx-8_Hypo_Distal_Pairs-Unnamed_2
Caption: recurrence (time to recurrence: 2 years) after the complete resection surgery (Figure 1B and **Supplementary Table S1**)  Click here for additional data file
Genes (172): TERB1, UTS2B, RARRES2, CACNA2D3, GOT2, CX3CL1, DELE1, CRYAB, GNPDA1, CDK15, MGRN1, PDE8B, GMPR, PRPF4, DLAT, CBLB, ITGA2, GNAT3, SAMD14, DDX31, SEC24D, SLC39A8, ESM1, DNAJC28, TBX15, DNAJB9, PRKAG2, RHOU, SYNGR2, TRPA1, ARHGEF3, TECTB, VPREB1, PPIC, GLMN, METRNL, CIAO3, CLINT1, ALLC, ACTR3C, FASTKD3, NFYC, HOXD9, NCAPG2, LYZL4, COQ9, FOXRED1, SLC26A3, B3GNT9, JAK2, MICAL2, LRTM1, CES4A, HOXD10, NEIL3, DNAJA3, SLC14A1, NUDT7, CDKL4, COX4I1, RRBP1, SETBP1, AKR1E2, CACNA1C, CDC42EP4, ZNF705D, DLGAP4, PLK2, NMB, FGF12, SFRP2, CD44, NDUFA6, GSE1, RAD51AP2, ZNF423, IL33, HSPB1, HSPB3, MYLIP, LOXL1, ENPP6, GLIS2, EYA1, SLC5A3, ARL15, TAS2R16, UBALD1, TINAGL1, MND1, LRFN2, LMF1, AUH, GUCA1B, ISL1, VTCN1, CHPT1, MAF, PRSS35, CMBL, AKR1C2, ZBED8, GPX8, KIFC3, PLGRKT, CDON, SNCAIP, PPIF, KIAA1549, SEMA3C, LSM11, CD36, AKR1C1, GSDME, FIBIN, KCNQ4, CRIP1, SCGN, GNAZ, ROR1, GNPTAB, GADD45G, PLK4, POLE3, ACTR3B, ARLN, CPSF4L, CFAP97D1, DDIT4L, CIAPIN1, TCF20, CARMIL1, CES3, GPER1, HOXD11, SNX24, ASXL3, PCDH12, KATNAL2, IDH2, DLD, PDK2, GAPT, PELO, TTF1, IL18, RAB3B, YAE1, ARSK, CCDC127, SIRAL1, VASN, TEX12, RSPH14, MYBPC1, XKR9, HDHD3, PRKAR1B, DRICH1, ROR2, H2AC1, TRIM36, NT5E, RIPOR3, USP17L7, NDUFA5, PMCH, PLEKHG4B, ALDH7A1, CDYL2, CDK6, CPEB1

Column: vdab043_suppl_supplementary_tables.xlsx-10_Master_TFs-Unnamed_1
Caption: recurrence (time to recurrence: 2 years) after the complete resection surgery (Figure 1B and **Supplementary Table S1**)  Click here for additional data file
Genes (5): PAX3, HNF1B, ZNF423, ZIC3, BARX2

Column: vdab043_suppl_supplementary_tables.xlsx-10_Master_TFs-Unnamed_2
Caption: recurrence (time to recurrence: 2 years) after the complete resection surgery (Figure 1B and **Supplementary Table S1**)  Click here for additional data file
Genes (5): BARX2, HNF1B, HOXA13, ZFP64, HOXB6
